Paper: PMC6690583
Source: Rummagene, which extracts columns of genes from supplementary tables. Genes are given as human symbols even where the study used another organism, and not in the table's order.

Column: pone.0220512.s004.docx-0-Gene
Caption: WES did not identify the candidate genes identified in the current WGS study. In **S1 Table**  Variants identified in families A, B and F in WGS and WES datasets.(DOCX)  Click here for additional data file
Genes (35): KCNH3, PSD4, UPF3A, B4GALNT4, GDPD5, INTS2, B3GNT6, LOXL2, KLHDC3, TGFBR3, HOPX, AMDHD2, MMP1, LPCAT1, QTGAL, PHOSPHO1, ARHGEF28, GUCA1A, ZNF408, SUN3, PDLIM5, SCAP, KLF12, KIF5A, DNAH2, ARFGEF1, CAPN10, KRT73, ABCA9, TECR, ZSWIM8, EBF2, USP22, MTOR, NDRG4

Column: pone.0220512.s005.docx-0-Gene
Caption: identify the candidate genes identified in the current WGS study. In S1 Table and **S2 Table**  Variants called in the WGS dataset but not the WES dataset in families A, B and F.(DOCX)  Click here for additional data file
Genes (31): DBT, DPYD, AMBRA1, CABP7, MAFG, CIZ1, ARFGEF3, CLPS, POTEI, ST18, NIBAN2, TSHZ2, MATK, NTRK1, FLG, CCL15, KREMEN1, CYP4F3, SNX7, KARS1, AKAP3, AHNAK, ARMC2, NCOA2, ADAM28, YIF1A, TMEM94, ZNG1E, CDC42BPB, BRDT, GIPC1
